Paper: PMC9852922
Gene lists read by software from the paper's tables and supplementary files (Rummagene). Names were converted to human gene symbols, whatever the organism studied; row order is not kept.

Column: main.nxml--Gene_Symbol
Caption: Flex Real-Time PCR system (Thermo Fisher Scientific). Lists of primer sequences are presented in **Table 1**  Primer sequence used for Q-PCRFGFR1CTNNB1ACTA2p16(CDKN2A)CDKN1ACK8 (KRT8)CK4 (KRT4)CK18CK19CDK2WNT-1WNT-4CDH1CDH3AXIN1AXIN2ASK1
Genes (12): CDK2 CTNNB1 CDH3 ACTA2 CDH1 FGFR1 KRT19 MAP3K5 WNT4 CDKN1A AXIN2 AXIN1
